Gene lists read by software from the paper's tables and supplementary files (Rummagene). Names were converted to human gene symbols, whatever the organism studied; row order is not kept.

Genes (376): BLTP1, TLR2, GZMK, HEXB, PDPN, PLD4, GNAZ, CD3G, LIX1, PAXBP1, LCP2, LACC1, TAP1, IFI35, CD3E, DDX60, CCR5, TPMT, DSEL, FAM163A, ASRGL1, NSMF, PSMB8, SLC12A2, LY86, TRIM6-TRIM34, PPIP5K2, HERC6, TPH2, CD274, HPCAL4, PEA15, CPLX2, FAM107A, EFHD1, GBP4, LPCAT2, MGLL, CD180, PAPSS2, PLEKHM2, IFIH1, TGFBI, SLFN12L, FGL2, PDK4, IFNGR1, EMCN, OAS1, FMN2, CCNL1, SERPING1, TNFSF10, ADGRE1, MPEG1, FAR1, RPL10, SRSF7, NR2E1, ADAMTS6, OAS2, ITGB2, CXCL16, CTSZ, GZMB, THOC1, TIA1, TMCC2, P2RY13, PSME2, RASL10B, PDSS1, CXCL11, SFXN5, ITM2A, HCLS1, DLG4, CAMK2N1, LGALS3BP, IFI27L2, PILRA, HMCN1, SCRG1, ETNPPL, FCER1G, NLRC5, SHANK1, TIMP4, SFT2D2, IGSF6, RSRP1, SLC43A3, RSAD2, NKG7, RPLP1, HLA-C, SLC25A36, REL, ABHD4, VCAM1, KCNK6, ITGAX, RAPGEF4, ZBP1, A2M, C1R, PSMB10, TMEM67, GLUD1, VAV1, SLC22A8, ITGA4, RTP4, CD8A, SELPLG, PLBD1, PLEC, C3AR1, CTXN1, CXCL10, GSTM3, CXCL13, TAF1D, SLC16A4, NRSN1, MVB12B, GSTK1, FLT1, OLFML3, PGM5, CFB, PREX2, MYL9, IL2RG, DHX58, USP40, HADH, HLA-F, FCGR3A, VCAN, SLCO1C1, TLR7, ERAP1, STING1, SLC25A18, MYD88, METTL9, CYB5R3, CD84, GLIPR1, ARHGDIB, PARP14, HLA-DRB1, IFITM3, FOXF2, XDH, PLEKHB1, MTURN, COXFA4L3, MS4A6A, SLFN12, PARP9, TMEM161B, AK3, DDAH1, LGALS9, DDX17, RFTN2, ZC3HAV1, EML5, TIAL1, ABHD8, IRF1, TRIM25, SMG1, CD86, TBC1D9B, C3, EDEM1, STAT2, TCIRG1, GBP5, LRRC58, B2M, PTPRB, HCK, WSB1, ST6GALNAC6, CSMD3, SUCLG2, RANBP3L, TRANK1, NCS1, LCN2, IL10RA, CD74, NABP1, APBA2, H1-2, ALPL, TTR, STAT1, RNPC3, ACAA2, RNF213, TAP2, CXCL9, PRPF38B, C4B, SLC66A3, BST2, APEX2, SAMD9L, CD52, SLFN5, SLFN13, OGFR, HLA-B, LTBP4, GRIK2, PKP4, GUF1, PARP3, TGFBR1, NDUFB9, PLTP, CD53, TOR3A, CTSS, TLR3, EIF2AK2, HLA-E, CCL7, PTAFR, TAGAP, MX1, IFI30, DOCK2, TRIM21, CYBA, ZFC3H1, ZNF365, BAALC, UBE2L6, USP18, TBCE, C1QA, SHC3, PDE3B, INTS6L, CSF2RB, TMEM119, PTPN22, ISG20, PNISR, IRF7, PHF20L1, GRN, CMPK2, IRF8, MLIP, SAMHD1, HLA-DQB1, CPLANE1, HNRNPDL, IFRD1, GID4, CTSC, DDN, GBP7, LAIR1, RIDA, SPPL2A, ITGAM, IRF9, CCL13, PLEK, AQP4, PSMB9, SAMD4A, MTSS2, RGS5, PHF11, FBXL16, DESI1, MBIP, CD44, KIF1C, LGMN, VWA5A, EMX2, ZUP1, CHCHD7, ALOX5AP, GPR65, GSAP, THEMIS2, PPP1R3C, CD72, SLAMF7, XAF1, SP110, ST6GALNAC2, CBLN3, ALDH2, CCL5, TNS2, ASCC3, TAPBP, CSF1R, RBL1, ACSBG1, NEFM, FYB1, PARP11, CNTN6, TRAFD1, LAPTM5, UGGT2, CXCR6, PINK1, NMI, NFXL1, PARP8, SCD, PTPRC, EPAS1, ADHFE1, SLC4A7, SHISA5, HIPK2, KIF5A, SREK1, TP53INP2, TTC14, LYN, IRGM, EDN1, CYBB, CMTM8, DOCK6, TRIM5, PARP12, C1QC, PNPT1, JPH3, PIK3AP1, CST7, GPR84, SLC25A23, ATP11B, OASL, CD8B, FCGR1A, IFIT1B, ZCCHC24, APOBEC1, IFIT2, RFK, GSTM5, SMDT1, HLA-DQA1, RASGEF1A, UNC13C, RIGI, S100A1, UNC93B1, IFI44, CCL21, GNG7, DIO2, LHX2, LCP1, APOBEC3B, FADS1, CEACAM1
Column: ppat.1003395.s007.xlsx-Supplement-Gene_Annotation_-_Ingenuity_Version_14400082_Build_ing_vega_Date_2012-11-01
Caption: at the denoted time points and compared to a mock-infected control group (Fig. 2, **Table S1**)  Differentially regulated genes during viral persistence. Microarray analysis was performed on RNA extracted from the brains of LCMV-infected OT-I mice at days 15, 60, and 140 post-infection and compared to mock-infected mice (n = 3 mice per group). LCMV-infected OT-I mice were also compared to OT-I IFN-IR−/− mice and corresponding mock-infected controls at days 5, 15, and 140 post-infection. Table S1 provides a list of the 604 genes that were differentially regulated in LCMV-infected OT-I and/or OT-I IFN-IR−/− mice. The annotated data were used to generate the heat maps and interaction networks shown in Figures 2, 3, and 6. Fold-changes relative to mock-infected controls are shown for all three time points. Positive numbers indicate an increase in expression, whereas negative numbers represent decreased expression (relative to mock). The column entitled “Expression Pattern” is a binary representation of whether the genes are up (positive one), down (negative one), or unchanged (zero) in OT-I mice (days 5, 15, 60, 140 post-infection) or OT-I IFNR−/− mice (days 5, 15, 140 post-infection). For example, “1111111” signifies that a particular gene was upregulated in both groups at all denoted time points. This binary representation was used to cluster genes into the categories shown in Figure 2B. The remaining columns represent pathways identified using AmiGO and IPA software (e.g. antigen presentation, cell death, chemokines, etc.) or genes included in the protein interaction network shown in Figure 2C. Boxes contain an “X” if a particular gene is considered part of the denoted pathway or network.(XLSX)  Click here for additional data file

Paper: PMC3667771
